Gene lists read by software from the paper's tables and supplementary files (Rummagene). Names were converted to human gene symbols, whatever the organism studied; row order is not kept.

Genes (13): PSMA3, MKNK2, MUC21, KLHL25, THNSL1, NHEJ1, PIGT, SH3PXD2B, BNIP5, FASN, AKNA, ALG10B, ZNF471
Column: 13148_2020_Article_894.nxml--Chemicals
Caption: CpG sites was in the pathway between POPs and neonatal anthropometry. Five CpG sites (cg02**5**)  Spearman correlation and covariate-adjusted mediation analysis between top differentially methylated CpG sites and neonatal anthropometryMediation analysisACMEcg21733927DTNBP1GCET2HEXDCSETD4TACR2cg02584377BMP4CAV1CD163CLDN9CRLF1ESRRGGCC1GNB2L1GTF2A1HK2HLA-DMBHOXB7ICOSLGKIAA0284KIAA1161MAP4K5METTL16NID2OR10H1PARP8PEX13PGFPLK4RNF126SBK2SEMA6BSSR3STK38LTK2TMEM51TYW3ZBTB38cg06219267PSMA3cg09441069LOC400940MTHFD1MYL6Bcg24722365MAPK8IP1MYO16TUSC3

Genes (26): KIF1B, MYO18A, SNRPG, ILF3, NOL7, TMX1, AFF3, TUSC3, FTCD, MYL6B, SYVN1, CUX2, SLC39A7, ALKAL1, RDM1, ANKRD13B, MTHFD1, EBF1, SHANK2, ELK3, MAPK8IP1, MYO16, CORIN, ATP5F1E, DOC2B, SNX19
Column: 13148_2020_Article_894.nxml--CpG

Genes (15): PCNP, SPRED2, ZNF300, HAPSTR1, TUSC3, FKBP11, TK2, THNSL1, CHRNA3, FUZ, OLFM1, TMEM51, INHBA, GLI2, PLEKHG4B
Column: 13148_2020_Article_894.nxml--CpG_site

Genes (43): CRLF1, HOXB7, MYL6B, ZBTB38, TK2, NID2, BMP4, OR10H1, CD163, GCC1, HEXD, SEMA6B, RACK1, SBK2, PGF, MTHFD1, SSR3, ICOSLG, RNF126, METTL16, TUSC3, TACR2, PARP8, MYORG, DTNBP1, SETD4, HLA-DMB, PSMA3, TMEM51, GTF2A1, HK2, MYO16, PLK4, CAV1, TYW3, MAP4K5, CEP170B, GCSAM, STK38L, PEX13, MAPK8IP1, CLDN9, ESRRG
Column: 13148_2020_Article_894.nxml--ProbeID

Genes (192): ILF2, GHR, DOC2B, PCBP2, FEZ1, PGP, PRDM12, DNAJA2, THSD4, SSR3, SETD4, ZNF207, MAGEF1, SNX19, HEXD, PPARG, PRKCA, TYW3, PLEKHG4B, CDC20B, TP53INP2, CDS2, ALG10B, SDK1, C1GALT1, ERF, SERPINA1, CD163, ZNF311, ZNF300, MYO18A, LMX1A, PGF, CSE1L, ERBB3, PARP8, NHEJ1, RACK1, CISD2, CERKL, ICOSLG, BMI1, HLA-DMB, OR10H1, FASN, ZNF710, RDM1, JPH3, ANKRD44, MAD1L1, GMIP, MYORG, CORIN, CSNK1G3, TUBB2B, BZW1, TADA1, GRAMD2B, BCL11A, CEP170B, UBL5, FUZ, TUBA8, HOXB7, ARHGEF10L, FBXO24, SPCS3, GCSAM, NOG, ZFP36L1, IRX5, PSMA3, MUC21, TEX29, ZNF267, CISD3, RBM39, SELENOK, PLK4, SBK2, ZBTB38, POMGNT2, ERCC3, GCC1, IRS1, RUFY1, PEX13, CUX2, MYL6B, ACTN4, DMRTA2, SNRPG, CHRNA3, MCTP2, QRICH1, ARL8A, NOL7, PITX2, BCL7A, METTL16, AKNA, NIPSNAP2, RAB2B, ZHX2, HK2, RBFOX1, SEMA6B, BNIP5, ZEB2, PRDM11, AGAP1, MAP4K5, KLHL25, CLDN9, THNSL1, ELK3, SYVN1, MAPK8IP1, EIF2AK1, HMGB1, GTF2A1, ZNF471, RNF126, TK2, NID2, SPRED2, SPIDR, FRA10AC1, FGFBP2, TMX1, ENO1, CSTF3, C1orf21, HSD17B8, INHBA, PCNP, RASGRF1, ABLIM3, NDUFA10, QRFP, BMP4, GLI2, KIF1B, HERC6, TMEM51, PABPN1, SHANK2, OPN3, PIGT, OLFM1, PTGS2, FKBP11, PXDN, SEPTIN9, FRMD4A, EBF1, TLN1, BCKDHA, CNOT12, CCT4, FTCD, SLC39A7, MYO16, MTHFD1, GATA4, MSX2, ESRRG, TACR2, KRIT1, TUSC3, MKNK2, SH3PXD2B, CIB4, FEZ2, MRPL14, PFKP, CRLF1, WASHC3, ERO1B, AFF3, STK38L, ALKAL1, TECPR2, FAR2, CAV1, DTNBP1, DGKH, ILF3, HAPSTR1, ATP5F1E, ANKRD13B, SPART
Column: 13148_2020_894_MOESM6_ESM.xlsx-Table_S3-Unnamed_5; 13148_2020_894_MOESM6_ESM.xlsx-Table_S15-Unnamed_2
Caption: in our analytic sample and the full NICHD Fetal Growth Study cohort (Supplementary Table **S1**)  Additional file 6: Supplementary Tables: Table S1. Characteristics of the study subsample and of the full NICHD fetal Growth Studies – Singletons. Table S2: Description of the maternal plasma persistent organic pollutants concentrations. TableS3: Top-significant adjusted difference (BACON-corrected FDR p-values < 0.05) in placenta DNA methylation associated with maternal POP. Table S4: Differentially methylated regions (DMR) analysis. TableS5: Correlations between DNA methylation at the top differentially methylated CpG sites and gene expression in placenta. Table S6: Significant associations between maternal blood levels of POP and expression of genes near the top significant DNA methylation CpG sites. Table S7: Top 10 pathways of diseases and biological function from IPA. TableS8: IPA Canonical Pathway. Table S9: Network identified by Ingenuity Pathway Analysis. Table S10: Placental cis-eQTL analysis of top-significant (Bacon-adjusted FDR P-value<0.05) CpGs. Table S11: Cis-meQTL analysis of top-significant (Bacon-adjusted FDR P-value<0.05) CpGs. Table S12: Spearman correlation between top differentially methylated CpG sites and neonatal anthropometry. Table S13: Spearman correlation between neonatal anthropometry and gene-expression that were significantly correlated with the methylation on the corresponding CpG sites. Table S14: Comparison with previous EWAS on chemicals. Table S15: Sensibility analysis further adjusted for clinical sites for the CpG sites differentially methylated in the original model

Genes (188): TYW3, ZNF471, CD163, MSX2, CDS2, CSE1L, AKNA, SSR3, RACK1, DNAJA2, FAR2, SEPTIN9, ILF3, QRICH1, KIF1B, MAD1L1, PFKP, FGFBP2, ARL8A, PEX13, MUC21, ESRRG, PGF, GLI2, GMIP, CSTF3, KLHL25, GTF2A1, HAPSTR1, ERO1B, GATA4, ZNF267, HOXB7, PRDM11, TECPR2, METTL16, THSD4, CIB4, GRAMD2B, ARHGEF10L, SYVN1, RUFY1, HLA-DMB, ANKRD44, ATP5F1E, PLK4, SLC39A7, INHBA, THNSL1, NOL7, TUSC3, SELENOK, GGPS1, PLEKHG4B, TP53INP2, FKBP11, ERCC3, TMEM51, MAGEF1, CRLF1, RAB2B, C1GALT1, MAP4K5, FEZ1, HSD17B8, BCL7A, ANKRD13B, RASGRF1, TADA1, CHRNA3, HMGB1, RDM1, TACR2, BMP4, SDK1, CISD2, AFF3, ABLIM3, ZNF207, BCKDHA, ALG10B, TEX29, SETD4, IRX5, PTGS2, MCTP2, BNIP5, FASN, NDUFS6, SPART, NHEJ1, SH3PXD2B, BMI1, DMRTA2, NOG, UBL5, ZNF311, NDUFA10, PIGT, CUX2, HEXD, OPN3, ACTN4, ALKAL1, PABPN1, STK38L, MYO16, EBF1, TK2, MRPL14, ILF2, TUBA8, CERKL, ZBTB38, OR10H1, FBXO24, WASHC3, ENO1, SBK2, SPCS3, BCL11A, ZNF300, PITX2, DOC2B, ZHX2, C1orf21, DTNBP1, ERF, RNF126, PCBP2, HERC6, SERPINA1, SPRED2, CSNK1G3, MYL6B, SEMA6B, CISD3, CNOT12, PGP, SNRPG, SHANK2, MYO18A, MKNK2, MYORG, RBM39, PARP8, ZEB2, TLN1, FEZ2, ERBB3, FTCD, LMX1A, AGAP1, GCC1, MTHFD1, FRMD4A, PSMA3, CAV1, DGKH, QRFP, NID2, NIPSNAP2, SNX19, CDC20B, HK2, PRKCA, GHR, KRIT1, FUZ, IRS1, ICOSLG, TMX1, JPH3, CORIN, TUBB2B, PPARG, CCT4, PXDN, ZFP36L1, ELK3, CLDN9, BZW1, EIF2AK1, PRDM12, ZNF710, OLFM1, PCNP, MAPK8IP1
Column: 13148_2020_894_MOESM6_ESM.xlsx-Table_S5-Unnamed_2

Genes (21): SEPTIN9, FUZ, SPRED2, BCKDHA, GLI2, TUSC3, TMEM51, FTCD, THNSL1, SH3PXD2B, HAPSTR1, EBF1, ATP5F1E, PLEKHG4B, TK2, INHBA, CHRNA3, PCNP, OLFM1, ZNF300, FKBP11
Column: 13148_2020_894_MOESM6_ESM.xlsx-Table_S6-Unnamed_1; 13148_2020_894_MOESM6_ESM.xlsx-Table_S13-Unnamed_1

Genes (86): H4C8, HYLS1, NIPAL1, B3GNT8, EIF2B5, HOXB9, DHH, SNX8, PATE1, RUFY1, SPATS2, WNT10B, HOXB7, KLHL26, DMAC2, CORIN, DDN, ADAMTS7, DDX23, CDK5RAP3, CRLF1, HOXB3, PATE2, STT3A, PNPO, FEZ1, CRTC1, MAD1L1, SH3PXD2B, IREB2, HOXB1, PATE4, UBAP1, FKBP8, CHEK1, REX1BD, COPZ2, SPMIP6, HYKK, OLFM1, ELL, FGFBP2, MAGEF1, HOXB8, TMEM59L, WNT1, SNX11, MRM2, CHRNB4, MORF4L1, KXD1, TUSC3, NFE2L1, KIF24, PKNOX2, METTL16, EI24, SOHLH2, CHRNA5, ILDR2, HOXB6, HNRNPH1, SKAP1, HOXB2, CHRNA3, SPART, PSMA4, NUDT2, RND1, DCAF12, ACRV1, PATE3, CBX1, NUDT1, HOXB5, TADA1, MYORG, UBA52, POGK, ARF3, PITRM1, UBTD2, PFKP, NFXL1, RHEBL1, CD163
Column: 13148_2020_894_MOESM6_ESM.xlsx-Table_S11-Unnamed_48

Genes (95): CHEK1, KXD1, NFXL1, FEZ1, ILDR2, MYORG, HNRNPH1, PAFAH1B1, CD163, PRAC1, EPHB3, SPMIP6, ADCY6, PFKP, MAD1L1, HYLS1, PATE1, PATE4, UBAP1, CDK5RAP3, HOXB7, MAGEF1, DRC2, HOXB9, UBA52, REX1BD, WNT1, CRLF1, NUDT2, VPS8, COPZ2, MRM2, HOXB2, CORIN, WNT10B, DMAC2, KIF24, ADAMTS7, MORF4L1, CRTC1, DCAF12, DHH, POGK, SOHLH2, HOXB5, H4C8, UBTD2, TADA1, METTL16, SPART, CHRNB4, CBY3, FKBP11, SSBP4, RND1, RHEBL1, SKAP1, HOXB1, PNPO, ARF3, PATE2, CHRNA5, HOXB3, PKNOX2, KLHL26, NUDT1, DDX23, ACRV1, DDN, TUSC3, CHRNA3, B3GNT8, FGFBP2, STT3A, TMEM59L, PITRM1, RUFY1, SNX11, HOXB8, HYKK, CNGA1, SNX8, SPATS2, SH3PXD2B, CCDC169, NFE2L1, OLFM1, FKBP8, PSMA4, ELL, ELFN1, IREB2, PATE3, CBX1, EI24
Column: 13148_2020_894_MOESM6_ESM.xlsx-Table_S11-Unnamed_52

Genes (195): KRIT1, SLC39A7, CLDN9, ENO1, ERCC3, SBK2, TLN1, TUBB2B, C1orf21, PITX2, RDM1, FTCD, OPN3, PFKP, HERC6, PRDM12, KIF1B, TMEM51, RNF126, NHEJ1, PLEKHG4B, TADA1, CORIN, HSD17B8, HMGB1, PEX13, POMGNT2, MUC21, BCKDHA, WASHC3, SPRED2, TEX29, RUFY1, MKNK2, PCNP, OLFM1, QRFP, AFF3, RACK1, PIGT, ZHX2, EIF2AK1, STK38L, MAGEF1, SPART, FAR2, LMX1A, BMP4, DNAJA2, MCTP2, DTNBP1, FEZ2, PRDM11, TIMM10B, RBFOX1, TECPR2, PLK4, CSTF3, BMI1, SNX19, SETD4, IRX5, BZW1, TUSC3, ZNF471, ZBTB38, MRPL14, BNIP5, THSD4, HOXB7, ACTN4, CISD2, GRAMD2B, ATP5F1E, DMRTA2, HK2, CNOT12, AGAP1, TACR2, CCT4, HAPSTR1, FGFBP2, METTL16, NID2, SDK1, FASN, SNRPG, ANKRD44, MYL6B, SSR3, ILF2, FEZ1, TP53INP2, ELK3, ANKRD13B, PGP, FRMD4A, CDC20B, ERF, DGKH, CIB4, ILF3, IRS1, CERKL, PABPN1, MAP4K5, MTHFD1, PGF, TMX1, MYORG, MYO16, FRA10AC1, RASGRF1, PTGS2, RAB2B, PXDN, TK2, SYVN1, CD163, MAPK8IP1, ESRRG, ZNF300, TYW3, MSX2, FBXO24, ARL8A, ALKAL1, BCL11A, PSMA3, PRKCA, PCBP2, EBF1, QRICH1, NOL7, ICOSLG, ZEB2, TUBA8, FUZ, SH3PXD2B, SPIDR, FKBP11, SHANK2, INHBA, CSNK1G3, SEPTIN9, ARHGEF10L, DOC2B, GHR, ZNF311, CRLF1, ABLIM3, PARP8, SELENOK, SPCS3, CSE1L, NDUFS6, UBL5, ALG10B, NOG, CAV1, CEP170B, BCL7A, AKNA, RBM39, MYO18A, OR10H1, GTF2A1, GGPS1, GATA4, KLHL25, PPARG, HEXD, GCC1, ZNF267, GMIP, GCSAM, MAD1L1, CUX2, CHRNA3, HLA-DMB, SERPINA1, C1GALT1, GLI2, ZNF710, ZNF207, NDUFA10, NIPSNAP2, CISD3, JPH3, ZFP36L1, THNSL1, SEMA6B, ERBB3, ERO1B, CDS2
Column: 13148_2020_894_MOESM6_ESM.xlsx-Table_S12-Unnamed_4

Genes (38): ARHGEF10L, GTF2A1, BMP4, ALKAL1, SYVN1, MAD1L1, FAR2, OLFM1, SHANK2, CUX2, TUBB2B, ZNF311, JPH3, AFF3, NDUFA10, ANKRD44, BCL11A, SLC39A7, FTCD, ZHX2, ZFP36L1, SPRED2, LMX1A, ZNF471, METTL16, EBF1, PXDN, TUSC3, CDS2, ZNF300, ZEB2, HOXB7, SEPTIN9, MYO18A, SDK1, AGAP1, INHBA, DMRTA2
Column: 13148_2020_894_MOESM6_ESM.xlsx-Table_S14-Unnamed_1

Paper: PMC7371466
